Paper: PMC3476332
Source: Rummagene, which extracts columns of genes from supplementary tables. Genes are given as human symbols even where the study used another organism, and not in the table's order.

Column: bts519.nxml--mRNA
Caption: and we report the highest ranking prediction that overlaps an annotated binding site in **Table 2**  Predicted miRNA target sitesAGTR1BCL2SLC7A1TPPP3CLOCKCXCL12CYP1B1E2F3EZH2PARP8FSTL1GJA1HAND2HOXA1KITKRASLIN28AMAPK14MYCNNRASPTENARHGAP32SMC1ATMSB4XTPM1Average rank and position
Genes (25): HAND2 GJA1 CXCL12 SLC7A1 CLOCK KRAS MAPK14 LIN28A PTEN FSTL1 EZH2 CYP1B1 BCL2 ARHGAP32 AGTR1 TPPP3 MYCN KIT HOXA1 PARP8 TMSB4X E2F3 TPM1 SMC1A NRAS
